Paper: PMC9150894 (part 1 of 3)
Gene lists read by software from the paper's tables and supplementary files (Rummagene). Names were converted to human gene symbols, whatever the organism studied; row order is not kept.

Column: elife-76804-supp2.xlsx-4_TOP_100_beads-Gene_names
Caption: intensities were normalized across samples to the abundance of the major capsid protein VP5 (**Supplementary file 2**)  Host proteins in capsid-host protein complexes.Intensity-Based Absolute Quantitation (iBAQ) counts of host proteins identified in the V0.1, V0.5, V1 and D capsid-host protein complexes assembled in rested or IFN-induced THP-1 φ cytosol. Statistical analyses were performed with a Welch’s t-test. The following cut-offs were set for differentially bound proteins: permutation-based false-discovery rate (FDR) ≤ 0.05 and a |log2 fold-change ≥1.5|. The protein groups were filtered to keep only those with intensities measured in at least three out of four replicates, in at least one condition. “Interaction significance” column indicates the proteins considered as specific interactors
Genes (390): AARS1 ABCE1 ABCF2 ACADM ACLY ACSL1 ACSL4 ACTG1 ACTN1 ACTN4 ACTR2 AHCY AHNAK AKR1B1 ALDOA ALDOC ANP32B ANXA1 ANXA5 AP3D1 APEH APOC3 APRT ARF4 ARHGDIB ARHGEF2 ARPC2 ATIC ATP6V1A ATP6V1E2 AZGP1 BLMH CA2 CAD CALML3 CALR CAMK2D CAP1 CAPG CAPZA1 CAPZB CASP14 CCAR2 CCT2 CCT3 CCT4 CCT5 CCT6A CCT7 CCT8 CD63 CDK6 CFL1 CHI3L1 CLIC1 CLTC CMPK2 COPS4 CORO1A CSE1L CSTA CSTB CTNND1 CTPS1 CTSB CTSD CUL4A DARS1 DBI DCD DCPS DDB1 DDX39B DHX15 DHX9 DIAPH1 DNM1L DPYSL2 DSC1 DSG1 DSP DYNC1H1 EEA1 EEF1D EEF1G EEF2 EHD1 EIF2B4 EIF2S1 EIF3A EIF3B EIF3E EIF3F EIF3I EIF3L EIF4A1 EIF4B EIF4G1 EIF4G2 ENO1 EPRS1 FABP5 FASN FLNA FLNB FSCN1 FTL G6PD GAPDH GART GCN1 GDI2 GFPT1 GLRX3 GPI GSN GSTM3 GSTO1 GSTP1 H4C1 HK2 HMBS HMGB1 HMOX1 HNRNPA2B1 HNRNPA3 HNRNPC HNRNPD HNRNPH1 HNRNPK HNRNPM HNRNPU HPRT1 HSP90AA1 HSP90AB1 HSP90B1 HSPA4 HSPA5 HSPA6 HSPA8 HSPB1 HSPD1 HSPH1 HTT HUWE1 HYOU1 IARS1 IDH1 IDH2 IFI44 IKBKB IKBKG IL1B ILF2 ILF3 IMPDH2 IPO9 IQGAP1 IRGQ ISG15 JUP KARS1 KIF5B KLC1 KLC4 KPNA1 KPNB1 LAP3 LARS1 LASP1 LCP1 LDHA LDHB LGALS7 LMNA LRRFIP1 LSM4 MBNL1 MCM7 MDH1 MMP9 MSN MTHFD1 MX1 MYH14 MYH9 MYL12A MYL6 MYO18A MYO1E NAP1L1 NAP1L4 NCKAP1L NEDD4L NME1 NPEPPS NPM1 NQO1 NSF NUCLEOLIN OPLAH OXSR1 P4HA1 P4HB PACSIN1 PAICS PCBP1 PDCD6IP PDIA3 PDIA4 PFKL PFKP PFN1 PGAM1 PGD PGK1 PHGDH PIP PKM PLEC PML PNP PPIA PPP1CA PPP1CB PPP2R1A PPT1 PRDX1 PRKDC PRMT5 PSMA1 PSMA3 PSMA5 PSMA6 PSMB6 PSMC1 PSMC2 PSMC3 PSMC4 PSMC5 PSMC6 PSMD1 PSMD11 PSMD12 PSMD13 PSMD14 PSMD2 PSMD3 PSMD4 PSMD6 PSMD7 PSMD8 PTMA PTPA PYGL RAB10 RAB1A RAB5C RACK1 RALY RAN RANGAP1 RAP1B RARS1 RCN1 RELA RIGI RNH1 RNPEP RPL10A RPL11 RPL12 RPL13 RPL14 RPL15 RPL18A RPL19 RPL22 RPL22L1 RPL23 RPL23A RPL24 RPL27 RPL28 RPL31 RPL4 RPL5 RPL6 RPL7 RPL7A RPL8 RPLP2 RPS11 RPS12 RPS13 RPS14 RPS16 RPS18 RPS19 RPS2 RPS20 RPS23 RPS24 RPS25 RPS27 RPS3 RPS3A RPS4X RPS5 RPS6 RPS7 RPS8 RPS9 RPSA RTCB RTN4 RUVBL1 RUVBL2 S100A11 S100A4 S100A7 S100A8 S100A9 SAMHD1 SART3 SBDS SBSN SF1 SFN SFPQ SH3BGRL3 SRGAP2 SRSF2 SRSF7 STIP1 STK10 SYNCRIP TAGLN2 TALDO1 TARS1 TCP1 TGM2 TIMP1 TKT TLN1 TMOD3 TMSB10 TMSB4X TPI1 TPM4 TPP1 TPR TRIM25 TRIM28 TUBA1B TUBA4A TUBB TUBB2A TUBB4B TUBB6 TUFM TXN TXNRD1 TYMP UAP1L1 UBA1 UBA2 UBE2M UGGT1 UMPS USO1 VARS1 VASP VCL VCP VIM VPS35 VPS4A VPS4B WDFY4 WDR1 XRCC5 XRCC6 YARS1 YBX1 YWHAB YWHAE YWHAG YWHAZ ZYX

Column: elife-76804-supp2.xlsx-7_iBAQs_log2_imputated-Unnamed_63
Genes (1695): A2M AACS AARS1 ABCE1 ABCF2 ABCF3 ABI1 ABRAXAS2 ACACA ACADM ACAP2 ACAT2 ACBD3 ACIN1 ACLY ACO1 ACOT7 ACP1 ACSL1 ACSL3 ACSL4 ACTB ACTBL2 ACTG1 ACTN1 ACTN4 ACTR1A ACTR1B ACTR2 ACTR3 ADA ADAR ADH5 ADK ADO ADRM1 ADSS2 AGL AGO2 AHCY AHNAK AHSA1 AHSG AIF1 AIMP1 AIMP2 AIP AK1 AK2 AKAP10 AKR1A1 AKR1B1 AKR7A2 AKT1 AKT2 ALDH16A1 ALDH2 ALDH9A1 ALDOA ALDOC ALOX5 ALYREF AMPD2 AMPD3 ANAPC7 ANKFY1 ANKRD28 ANKRD44 ANP32A ANP32B ANP32E ANPEP ANXA1 ANXA11 ANXA4 ANXA5 ANXA6 ANXA7 AP1B1 AP1G1 AP1M1 AP1S2 AP2A1 AP2A2 AP2B1 AP2M1 AP3B1 AP3D1 AP3M1 AP3S1 APAF1 APBB1IP APEH APEX1 APOB APOBEC3G APOBR APOC3 APOE APOL2 APPL1 APRT ARAP1 ARCN1 ARF4 ARF5 ARF6 ARFIP1 ARG1 ARHGAP1 ARHGAP17 ARHGAP18 ARHGAP4 ARHGAP45 ARHGDIB ARHGEF1 ARHGEF10L ARHGEF12 ARHGEF2 ARHGEF7 ARID3A ARL1 ARL3 ARL8B ARMC8 ARPC1B ARPC2 ARPC3 ARPC5 ASAH1 ASCC3 ASL ASNS ASS1 ATG3 ATG7 ATIC ATL3 ATOX1 ATP5F1B ATP6V0D1 ATP6V1A ATP6V1B2 ATP6V1C1 ATP6V1E1 ATP6V1E2 ATP6V1H ATXN10 ATXN2L AXL AZGP1 B2M BANF1 BAX BCAP31 BCCIP BCLAF1 BICD1 BICD2 BID BIN2 BIRC6 BKGD BLMH BLVRA BLVRB BPIFA1 BPIFB1 BPNT1 BRCC3 BROX BTF3 BTK BZW1 BZW2 C3 C6 CA2 CAB39 CAD CALML3 CALML5 CALR CALU CAMK1 CAMK2D CAND1 CANX CAP1 CAPG CAPN1 CAPN2 CAPN7 CAPNS1 CAPRIN1 CAPZA1 CAPZA2 CAPZB CARD9 CARHSP1 CARM1 CARS1 CASP1 CASP14 CASP3 CASP8 CASR CAST CAT CAV1 CAVIN1 CBFB CBL CBR1 CBS CBX3 CC2D1B CCAR2 CCDC6 CCDC88A CCNY CCS CCT2 CCT3 CCT4 CCT5 CCT6A CCT7 CCT8 CD2AP CD320 CD63 CDC23 CDC37 CDC42 CDK5 CDK6 CDK9 CDSN CELF2 CELSR1 CEP170 CERT1 CES1 CFL1 CHD8 CHI3L1 CHMP2A CHMP3 CHMP4B CHORDC1 CHUK CKB CLCN5 CLIC1 CLTA CLTB CLTC CLUH CMPK1 CMPK2 CMYA5 CNDP2 CNN3 CNOT1 COA7 COASY COG1 COG2 COG3 COG4 COG5 COG7 COL6A1 COL6A2 COLGALT1 COPA COPB1 COPB2 COPE COPG1 COPG2 COPS2 COPS3 COPS4 COPS5 COPS7A COPZ1 CORO1A CORO1B CORO1C COTL1 CP CPNE2 CPNE3 CPOX CPPED1 CRK CRKL CRNN CRTAP CRYAB CS CSDE1 CSE1L CSK CSNK2A2 CSRP1 CSTA CSTB CSTF3 CTBP1 CTNNA1 CTNND1 CTPS1 CTSA CTSB CTSC CTSD CUL1 CUL2 CUL3 CUL4A CYB5R3 CYB5R4 CYCS CYFIP1 DARS1 DAXX DBI DBNL DCAF1 DCD DCK DCLK1 DCP1A DCPH1 DCPS DCTD DCTN2 DCTN4 DCTPP1 DDAH1 DDB1 DDI2 DDR2 DDX1 DDX17 DDX21 DDX39A DDX39B DDX3X DDX3Y DDX42 DDX5 DDX6 DDX60 DENND4C DES DFFA DHX15 DHX30 DHX36 DHX9 DIABLO DIAPH1 DKC1 DLAT DMBT1 DNAAF5 DNAH12 DNAJA1 DNAJA2 DNAJA4 DNAJB1 DNM1L DNM2 DNM3 DNPEP DOCK10 DOCK7 DOCK8 DPP3 DPP7 DPP9 DPYD DPYSL2 DPYSL3 DRAP1 DRG2 DSC1 DSC3 DSG1 DSP DSTN DYNC1H1 DYNC1I2 DYNC1LI1 DYNC1LI2 ECH1 ECHDC1 EDC4 EEA1 EEF1B2 EEF1D EEF1G EEF2 EFHD2 EFTUD2 EHD1 EHD2 EHD4 EIF2A EIF2AK2 EIF2B2 EIF2B3 EIF2B4 EIF2B5 EIF2D EIF2S1 EIF2S2 EIF3A EIF3B EIF3D EIF3E EIF3F EIF3G EIF3H EIF3I EIF3J EIF3K EIF3L EIF3M EIF4A1 EIF4A2 EIF4A3 EIF4B EIF4E EIF4E2 EIF4G1 EIF4G2 EIF4H EIF5 EIF5B EIF6 ELAVL1 ELMO2 ELOB ELOC ELP3 ENO1 ENO3 EPB41L2 EPHA2 EPN1 EPPK1 EPRS1 EPS15 EPS8 ERAP1 ERCC4 ERH ERO1A ERP44 ESD ESYT1 ESYT2 ETF1 ETFA ETFB ETHE1 EVL EXOC1 EXOC2 EXOC3 EXOC4 EXOC5 EXOC6B EXOC8 EZR F10 FABP5 FAM120A FAM91A1 FARSA FARSB FASN FAU FEN1 FERMT2 FERMT3 FGA FH FHIP2A FHL1 FHL3 FHOD1 FKBP2 FKBP4 FKBP5 FLII FLNA FLNB FLNC FLOT1 FLOT2 FMNL1 FN1 FNTA FRMD4A FRYL FSCN1 FSIP2 FTH1 FTL FUBP1 FUBP3 FUS FXR1 G3BP1 G6PD GAA GABARAP GABARAPL2 GALE GALK1 GALM GALT GANAB GAPDH GAPVD1 GART GATD3 GBA1 GBE1 GBF1 GCC2 GCLM GCN1 GDAP2 GDI1 GDI2 GET3 GFPT1 GFUS GGCT GID8 GIPC1 GIPC2 GJA1 GLO1 GLOD4 GLRX3 GLS GMFG GMIP GMPPA GMPR2 GMPS GNA11 GNA13 GNAI3 GNAQ GNAS GNB1 GNE GNL1 GNPDA1 GOLGA2 GOLGA3 GOLGA4 GOLT1B GOPC GOSR1 GPALPP1 GPHN GPI GPNMB GPS1 GPX1 GRB2 GRHPR GRIPAP1 GRK2 GSDMA GSDME GSK3A GSN GSR GSTM3 GSTO1 GSTP1 GSTZ1 GTF2I GTPBP1 GULP1 GUSB GYS1 H4C1 HADHA HADHB HAL HARS1 HBS1L HDAC2 HDHD5 HDLBP HEATR3 HEBP1 HECTD1 HECTD3 HERC4 HEXA HEXB HGS HIF1AN HK2 HLA-A HMBS HMGA1 HMGB1 HMGB2 HMGCS1 HMOX1 HNRNPA0 HNRNPA2B1 HNRNPA3 HNRNPAB HNRNPC HNRNPD HNRNPDL HNRNPF HNRNPH1 HNRNPH2 HNRNPH3 HNRNPK HNRNPL HNRNPM HNRNPR HNRNPU HNRNPUL1 HP HPRT1 HS1BP3 HSD17B10 HSF1 HSP90AA1 HSP90AB1 HSP90B1 HSPA14 HSPA1L HSPA4 HSPA4L HSPA5 HSPA6 HSPA8 HSPA9 HSPB1 HSPD1 HSPG2 HSPH1 HTRA1 HTT HUWE1 HYOU1 HYPK IAH1 IARS1 IDE IDH1 IDH2 IDH3A IDI1 IFI16 IFI30 IFI44 IFI44L IFIH1 IFIT1 IFIT2 IFIT3 IFT25 IGBP1 IGF2BP2 IGFALS IKBKB IKBKG IL1B ILF2 ILF3 ILK IMPA2 IMPDH1 IMPDH2 INF2 INPP5D INPPL1 IPO11 IPO13 IPO4 IPO5 IPO7 IPO8 IPO9 IQGAP1 IRGQ IRS2 ISG15 IST1 ITGA3 ITPA IVL JUP KANK1 KARS1 KATNAL2 KCNAB2 KCTD12 KHDRBS1 KHSRP KIF2A KIF3A KIF3B KIF5B KLC1 KLC2 KLC4 KLHL21 KLHL42 KPNA1 KPNA2 KPNA3 KPNA4 KPNB1 KPRP KRT6B KTN1 KYNU LAMP1 LAMP2 LAP3 LARP1 LARP4B LARP7 LARS1 LASP1 LCN2 LCP1 LDHA LDHB LGALS1 LGALS3 LGALS7 LIMK1 LIMS1 LMNA LMNB1 LMNB2 LMTK2 LONP1 LPL LPP LPXN LRBA LRPAP1 LRRFIP1 LSM3 LSM4 LSM6 LTA4H LTF LUC7L2 LYPLA2 LYPLAL1 LYZ MACF1 MAD1L1 MAGEB2 MAGED2 MAGOHB MAN2B1 MAN2C1 MANF MAP1B MAP1S MAP2K1 MAP2K2 MAP2K3 MAP2K4 MAP4 MAP4K4 MAPK1 MAPK14 MAPK9 MAPKAPK2 MAPKAPK3 MAPRE1 MARCKS MARK2 MARK3 MAT2A MAT2B MATK MATR3 MBNL1 MCM2 MCM3 MCM4 MCM5 MCM6 MCM7 MCMBP MDH1 MDH2 ME1 ME2 MEMO1 MESD METAP1 MICAL1 MIF MMP9 MMS19 MON2 MOV10 MPO MPP1 MSN MSRA MTA2 MTDH MTHFD1 MTHFD1L MTMR14 MTSS1 MVP MX1 MX2 MYADM MYDGF MYG1 MYH14 MYH9 MYL12A MYL6 MYL9 MYLK MYO18A MYO1C MYO1D MYO1E MYO1F MYO1G MYO5A MYO6 MYO9B MYOD1 MYOF NAA10 NAA15 NAA50 NACA NADSYN1 NAE1 NAGA NAMPT NANS NAP1L1 NAP1L4 NAPA NAPG NAPRT NARS1 NASP NAXD NCCRP1 NCDN NCK1 NCKAP1 NCKAP1L NCOA5 NDRG1 NDRG2 NDUFAB1 NEDD4 NEDD4L NEK7 NEK9 NES NEU1 NFKB1 NFKB2 NHERF1 NHLRC2 NIBAN1 NIBAN2 NIF3L1 NISCH NIT2 NLN NMD3 NME1 NME3 NME7 NMI NMT1 NOB1 NOLC1 NONO NOP58 NOTCH2 NPC2 NPEPPS NPM1 NQO1 NQO2 NR3C1 NRBP1 NSF NSUN2 NT5C3B NT5E NUCB1 NUCKS1 NUCLEOLIN NUDC NUDCD1 NUDCD2 NUDT21 NUDT5 NUFIP2 NUMA1 NUP155 OAS2 OAS3 OASL OAT OCRL OGA OGFR OGT OLA1 OPLAH OSBP OSTF1 OTUB1 OTULIN OXSR1 P3H1 P4HA1 P4HB PA2G4 PABPC1 PABPC4 PACSIN1 PACSIN2 PAFAH1B1 PAFAH1B2 PAFAH1B3 PAICS PAK2 PANK4 PAPSS1 PAPSS2 PARK7 PARP1 PARP10 PARVA PARVB PBDC1 PCBP1 PCBP2 PCK2 PCM1 PCMT1 PCNA PCYOX1 PCYT1A PDAP1 PDCD10 PDCD5 PDCD6 PDCD6IP PDE4DIP PDE6D PDHB PDIA3 PDIA4 PDIA6 PDLIM7 PDXDC1 PDXK PDXP PEA15 PEBP1 PELO PEPD PES1 PFAS PFDN1 PFDN5 PFKFB3 PFKFB4 PFKL PFKP PFN1 PGAM1 PGD PGK1 PGLS PGM2 PHGDH PHPT1 PI4K2A PI4KA PI4KB PICALM PIGR PIK3R1 PIK3R4 PIN1 PIP PITPNB PKM PKN1 PKP1 PLCG2 PLD3 PLEC PLEK PLEKHA2 PLEKHF1 PLEKHO2 PLIN2 PLIN3 PLPBP PLS3 PLTP PLXNA1 PLXNB2 PML PMM2 PMVK PNP POF1B POFUT1 POLD1 POLR1C POLR2B POLR2H PON1 POP1 PPA1 PPA2 PPAT PPCS PPFIBP1 PPIA PPIB PPID PPIH PPIL3 PPIL4 PPM1G PPME1 PPP1CA PPP1CB PPP1CC PPP1R18 PPP1R7 PPP1R9B PPP2R1A PPP2R1B PPP2R2A PPP2R5D PPP2R5E PPP3CA PPP3CB PPP4R1 PPP6C PPP6R1 PPP6R3 PPT1 PRDM2 PRDX1 PRDX2 PRDX4 PRDX5 PRDX6 PREP PRH1 PRKAA1 PRKACB PRKAG1 PRKAR1A PRKAR2A PRKCSH PRKDC PRMT1 PRMT5 PRPF19 PRPF3 PRPF8 PRPS1 PRPS2 PRPSAP1 PRPSAP2 PRR4 PRRC2C PSAP PSAT1 PSD4 PSMA1 PSMA2 PSMA3 PSMA4 PSMA5 PSMA6 PSMA7 PSMB1 PSMB10 PSMB2 PSMB3 PSMB4 PSMB5 PSMB6 PSMB7 PSMC1 PSMC2 PSMC3 PSMC4 PSMC5 PSMC6 PSMD1 PSMD10 PSMD11 PSMD12 PSMD13 PSMD14 PSMD2 PSMD3 PSMD4 PSMD5 PSMD6 PSMD7 PSMD8 PSMD9 PSME1 PSME2 PSME3 PSME4 PSPH PTBP1 PTER PTGES3 PTGFRN PTGR1 PTK2B PTMA PTPA PTPN11 PTPN12 PTPN23 PTPN6 PTPN9 PTPRE PUF60 PURA PUS1 PXN PYCR3 PYGB PYGL QDPR QKI RAB10 RAB12 RAB14 RAB18 RAB1A RAB1B RAB21 RAB22A RAB23 RAB27B RAB2A RAB31 RAB33B RAB34 RAB35 RAB38 RAB3GAP1 RAB3GAP2 RAB43 RAB5A RAB5B RAB5C RAB6A RAB7A RAB8A RAB8B RABEP1 RABEPK RABGAP1 RABGAP1L RABGGTA RABGGTB RABIF RABL6 RAC1 RAC2 RACK1 RAD23B RALA RALB RALY RAN RANBP1 RANBP2 RANBP9 RANGAP1 RAP1B RAP1GDS1 RAPSN RARS1 RASA1 RASA2 RASAL2 RBBP5 RBCK1 RBM14 RBPMS2 RCN1 RDX RECQL REEP5 REL RELA RFX3 RGN RHEB RHOA RHOC RHOG RIC8A RIGI RNASEH2C RNASET2 RNF123 RNF31 RNH1 RNPEP RO60 ROCK1 ROCK2 RPA1 RPL10A RPL11 RPL12 RPL13 RPL14 RPL15 RPL18 RPL18A RPL19 RPL21 RPL22 RPL22L1 RPL23 RPL23A RPL24 RPL27 RPL28 RPL29 RPL30 RPL31 RPL32 RPL34 RPL35 RPL35A RPL36 RPL37A RPL38 RPL4 RPL5 RPL6 RPL7 RPL7A RPL8 RPL9 RPLP1 RPLP2 RPRD1B RPS11 RPS12 RPS13 RPS14 RPS15 RPS15A RPS16 RPS17 RPS18 RPS19 RPS2 RPS20 RPS23 RPS24 RPS25 RPS27 RPS27L RPS28 RPS29 RPS3 RPS3A RPS4X RPS5 RPS6 RPS6KA1 RPS6KA3 RPS6KB1 RPS7 RPS8 RPS9 RPSA RRAS RRAS2 RRBP1 RRM1 RSU1 RTCA RTCB RTF1 RTN4 RTRAF RUFY1 RUVBL1 RUVBL2 S100A11 S100A4 S100A6 S100A7 S100A8 S100A9 SAE1 SAMD9 SAMHD1 SART3 SBDS SBF1 SBSN SCAMP3 SCFD1 SCLY SCPEP1 SDCBP SDHA SDS SEC13 SEC14L2 SEC16A SEC22B SEC23B SEC23IP SEC24C SEC31A SERBP1 SERPINB1 SERPINB12 SERPINB3 SERPINB4 SERPINB8 SERPINH1 SF1 SF3A1 SF3B1 SF3B3 SFN SFPQ SGTA SGTB SH3BGRL SH3BGRL3 SH3BP1 SH3GLB1 SH3GLB2 SH3PXD2B SHARPIN SHC1 SHFL SHMT2 SIPA1L3 SIRAL1 SLC12A4 SLC12A7 SLC25A3 SLC25A5 SLC2A1 SLK SMAP2 SMU1 SMURF1 SND1 SNRNP200 SNRNP70 SNRPD1 SNRPD2 SNRPD3 SNRPE SNTB1 SNTB2 SNU13 SNX1 SNX17 SNX18 SNX2 SNX3 SNX4 SNX5 SNX6 SNX9 SOD1 SOD2 SORD SPAG9 SPG21 SPP1 SPP2 SPRYD7 SPTAN1 SPTBN1 SQLE SQOR SQSTM1 SRGAP2 SRM SRP14 SRP19 SRP68 SRP72 SRPRA SRSF1 SRSF2 SRSF3 SRSF6 SRSF7 SSB SSRP1 STAM STAT1 STAT2 STAT3 STAT6 STIP1 STK10 STK24 STK26 STK38L STK4 STMN1 STOM STRAP STRIP1 STRN4 STX5 STX6 STX8 STXBP3 SUB1 SUCLG1 SUCLG2 SUGT1 SUMF1 SUMO2 SUPT16H SUPT4H1 SUPT5H SUPT6H SWAP70 SYNCRIP TACC1 TAGLN2 TALDO1 TARDBP TARS1 TAX1BP3 TBC1D13 TBC1D15 TBC1D23 TBC1D8B TBCA TBCB TBCD TBCE TBL2 TCEA1 TCOF1 TCP1 TECR TES TGM1 TGM2 TGM3 THEMIS2 THRAP3 THUMPD1 THUMPD3 TIA1 TIAL1 TIMM8A TIMP1 TIPE2 TIPRL TJP2 TKT TLN1 TMEM33 TMEM43 TMOD3 TMSB10 TMSB4X TNFAIP3 TNFAIP8 TNPO1 TNPO3 TNS2 TNS3 TOLLIP TOM1 TOP1 TP53RK TPD52L2 TPI1 TPM4 TPP1 TPP2 TPR TPT1 TRA2B TRAF1 TRAF6 TRAPPC1 TRAPPC13 TRAPPC2L TRAPPC3 TRAPPC4 TRAPPC8 TRIM21 TRIM25 TRIM28 TRIM33 TRIM72 TRIP12 TRIP13 TRIP6 TRMT1 TRMT5 TRMT6 TSC22D4 TSN TTC27 TTLL12 TTN TUBA1B TUBA4A TUBAL3 TUBB TUBB2A TUBB2B TUBB3 TUBB4B TUBB6 TUFM TWF1 TWF2 TXLNA TXN TXNDC17 TXNL1 TXNRD1 TYMP U2AF1 U2AF2 UAP1L1 UBA1 UBA2 UBA3 UBA5 UBA6 UBA7 UBAP2L UBE2M UBE2V2 UBE2Z UBE3A UBE3C UBQLN1 UBR4 UBXN1 UBXN7 UCHL3 UCHL5 UFC1 UFL1 UGDH UGGT1 UGP2 UMPS UNC45A UPF1 UPP1 USO1 USP10 USP11 USP14 USP15 USP19 USP25 USP32 USP4 USP47 USP5 USP7 USP8 USP9X VAC14 VAMP3 VAMP4 VAMP7 VAPA VARS1 VASP VAT1 VAV3 VBP1 VCL VCP VCPIP1 VIM VPS13C VPS26A VPS28 VPS29 VPS33B VPS35 VPS45 VPS4A VPS4B VPS50 VPS51 VPS52 VPS53 VTA1 VTI1A WARS1 WASHC4 WDFY1 WDFY4 WDR1 WDR13 WDR26 WDR55 WDR7 WDR77 WDR82 WNK1 XIRP1 XPNPEP1 XPO1 XPO4 XPO5 XPO7 XRCC5 XRCC6 XRN1 XRN2 YARS1 YBX1 YES1 YKT6 YTHDF3 YWHAB YWHAE YWHAG YWHAH YWHAQ YWHAZ ZC3H14 ZC3HAV1 ZDHHC13 ZFR ZG16B ZNF207 ZNF622 ZNFX1 ZYX

Column: elife-76804-supp2.xlsx-8_Welch_t-test-Unnamed_58; elife-76804-supp2.xlsx-11_Fig_2_most_enriched-Unnamed_21
Genes (1697): A2M AACS AARS1 ABCE1 ABCF2 ABCF3 ABI1 ABRAXAS2 ACACA ACADM ACAP2 ACAT2 ACBD3 ACIN1 ACLY ACO1 ACOT7 ACP1 ACSL1 ACSL3 ACSL4 ACTB ACTBL2 ACTG1 ACTN1 ACTN4 ACTR1A ACTR1B ACTR2 ACTR3 ADA ADAR ADH5 ADK ADO ADRM1 ADSS2 AGL AGO2 AHCY AHNAK AHSA1 AHSG AIF1 AIMP1 AIMP2 AIP AK1 AK2 AKAP10 AKR1A1 AKR1B1 AKR7A2 AKT1 AKT2 ALDH16A1 ALDH2 ALDH9A1 ALDOA ALDOC ALOX5 ALYREF AMPD2 AMPD3 ANAPC7 ANKFY1 ANKRD28 ANKRD44 ANP32A ANP32B ANP32E ANPEP ANXA1 ANXA11 ANXA4 ANXA5 ANXA6 ANXA7 AP1B1 AP1G1 AP1M1 AP1S2 AP2A1 AP2A2 AP2B1 AP2M1 AP3B1 AP3D1 AP3M1 AP3S1 APAF1 APBB1IP APEH APEX1 APOB APOBEC3G APOBR APOC3 APOE APOL2 APPL1 APRT ARAP1 ARCN1 ARF4 ARF5 ARF6 ARFIP1 ARG1 ARHGAP1 ARHGAP17 ARHGAP18 ARHGAP4 ARHGAP45 ARHGDIB ARHGEF1 ARHGEF10L ARHGEF12 ARHGEF2 ARHGEF7 ARID3A ARL1 ARL3 ARL8B ARMC8 ARPC1B ARPC2 ARPC3 ARPC5 ASAH1 ASCC3 ASL ASNS ASS1 ATG3 ATG7 ATIC ATL3 ATOX1 ATP5F1B ATP6V0D1 ATP6V1A ATP6V1B2 ATP6V1C1 ATP6V1E1 ATP6V1E2 ATP6V1H ATXN10 ATXN2L AXL AZGP1 B2M BANF1 BAX BCAP31 BCCIP BCLAF1 BICD1 BICD2 BID BIN2 BIRC6 BKGD BLMH BLVRA BLVRB BPIFA1 BPIFB1 BPNT1 BRCC3 BROX BTF3 BTK BZW1 BZW2 C3 C6 CA2 CAB39 CAD CALML3 CALML5 CALR CALU CAMK1 CAMK2D CAND1 CANX CAP1 CAPG CAPN1 CAPN2 CAPN7 CAPNS1 CAPRIN1 CAPZA1 CAPZA2 CAPZB CARD9 CARHSP1 CARM1 CARS1 CASP1 CASP14 CASP3 CASP8 CASR CAST CAT CAV1 CAVIN1 CBFB CBL CBR1 CBS CBX3 CC2D1B CCAR2 CCDC6 CCDC88A CCNY CCS CCT2 CCT3 CCT4 CCT5 CCT6A CCT7 CCT8 CD2AP CD320 CD63 CDC23 CDC37 CDC42 CDK5 CDK6 CDK9 CDSN CELF2 CELSR1 CEP170 CERT1 CES1 CFL1 CHD8 CHI3L1 CHMP2A CHMP3 CHMP4B CHORDC1 CHUK CKB CLCN5 CLIC1 CLTA CLTB CLTC CLUH CMPK1 CMPK2 CMYA5 CNDP2 CNN3 CNOT1 COA7 COASY COG1 COG2 COG3 COG4 COG5 COG7 COL6A1 COL6A2 COLGALT1 COPA COPB1 COPB2 COPE COPG1 COPG2 COPS2 COPS3 COPS4 COPS5 COPS7A COPZ1 CORO1A CORO1B CORO1C COTL1 CP CPNE2 CPNE3 CPOX CPPED1 CRK CRKL CRNN CRTAP CRYAB CS CSDE1 CSE1L CSK CSNK2A2 CSRP1 CSTA CSTB CSTF3 CTBP1 CTNNA1 CTNND1 CTPS1 CTSA CTSB CTSC CTSD CUL1 CUL2 CUL3 CUL4A CYB5R3 CYB5R4 CYCS CYFIP1 DARS1 DAXX DBI DBNL DCAF1 DCD DCK DCLK1 DCP1A DCPH1 DCPS DCTD DCTN2 DCTN4 DCTPP1 DDAH1 DDB1 DDI2 DDR2 DDX1 DDX17 DDX21 DDX39A DDX39B DDX3X DDX3Y DDX42 DDX5 DDX6 DDX60 DENND4C DES DFFA DHX15 DHX30 DHX36 DHX9 DIABLO DIAPH1 DKC1 DLAT DMBT1 DNAAF5 DNAH12 DNAJA1 DNAJA2 DNAJA4 DNAJB1 DNM1L DNM2 DNM3 DNPEP DOCK10 DOCK7 DOCK8 DPP3 DPP7 DPP9 DPYD DPYSL2 DPYSL3 DRAP1 DRG2 DSC1 DSC3 DSG1 DSP DSTN DYNC1H1 DYNC1I2 DYNC1LI1 DYNC1LI2 ECH1 ECHDC1 EDC4 EEA1 EEF1B2 EEF1D EEF1G EEF2 EFHD2 EFTUD2 EHD1 EHD2 EHD4 EIF2A EIF2AK2 EIF2B2 EIF2B3 EIF2B4 EIF2B5 EIF2D EIF2S1 EIF2S2 EIF3A EIF3B EIF3D EIF3E EIF3F EIF3G EIF3H EIF3I EIF3J EIF3K EIF3L EIF3M EIF4A1 EIF4A2 EIF4A3 EIF4B EIF4E EIF4E2 EIF4G1 EIF4G2 EIF4H EIF5 EIF5B EIF6 ELAVL1 ELMO2 ELOB ELOC ELP3 ENO1 ENO3 EPB41L2 EPHA2 EPN1 EPPK1 EPRS1 EPS15 EPS8 ERAP1 ERCC4 ERH ERO1A ERP44 ESD ESYT1 ESYT2 ETF1 ETFA ETFB ETHE1 EVL EXOC1 EXOC2 EXOC3 EXOC4 EXOC5 EXOC6B EXOC8 EZR F10 FABP5 FAM120A FAM91A1 FARSA FARSB FASN FAU FEN1 FERMT2 FERMT3 FGA FH FHIP2A FHL1 FHL3 FHOD1 FKBP2 FKBP4 FKBP5 FLII FLNA FLNB FLNC FLOT1 FLOT2 FMNL1 FN1 FNTA FRMD4A FRYL FSCN1 FSIP2 FTH1 FTL FUBP1 FUBP3 FUS FXR1 G3BP1 G6PD GAA GABARAP GABARAPL2 GALE GALK1 GALM GALT GANAB GAPDH GAPVD1 GART GATD3 GBA1 GBE1 GBF1 GCC2 GCLM GCN1 GDAP2 GDI1 GDI2 GET3 GFPT1 GFUS GGCT GID8 GIPC1 GIPC2 GJA1 GLO1 GLOD4 GLRX3 GLS GMFG GMIP GMPPA GMPR2 GMPS GNA11 GNA13 GNAI3 GNAQ GNAS GNB1 GNE GNL1 GNPDA1 GOLGA2 GOLGA3 GOLGA4 GOLT1B GOPC GOSR1 GPALPP1 GPHN GPI GPNMB GPS1 GPX1 GRB2 GRHPR GRIPAP1 GRK2 GSDMA GSDME GSK3A GSN GSR GSTM3 GSTO1 GSTP1 GSTZ1 GTF2I GTPBP1 GULP1 GUSB GYS1 H4C1 HADHA HADHB HAL HARS1 HBS1L HDAC2 HDHD5 HDLBP HEATR3 HEBP1 HECTD1 HECTD3 HERC4 HEXA HEXB HGS HIF1AN HK2 HLA-A HMBS HMGA1 HMGB1 HMGB2 HMGCS1 HMOX1 HNRNPA0 HNRNPA2B1 HNRNPA3 HNRNPAB HNRNPC HNRNPD HNRNPDL HNRNPF HNRNPH1 HNRNPH2 HNRNPH3 HNRNPK HNRNPL HNRNPM HNRNPR HNRNPU HNRNPUL1 HP HPRT1 HS1BP3 HSD17B10 HSF1 HSP90AA1 HSP90AB1 HSP90B1 HSPA14 HSPA1L HSPA4 HSPA4L HSPA5 HSPA6 HSPA8 HSPA9 HSPB1 HSPD1 HSPG2 HSPH1 HTRA1 HTT HUWE1 HYOU1 HYPK IAH1 IARS1 IDE IDH1 IDH2 IDH3A IDI1 IFI16 IFI30 IFI44 IFI44L IFIH1 IFIT1 IFIT2 IFIT3 IFT25 IGBP1 IGF2BP2 IGFALS IKBKB IKBKG IL1B ILF2 ILF3 ILK IMPA2 IMPDH1 IMPDH2 INF2 INPP5D INPPL1 IPO11 IPO13 IPO4 IPO5 IPO7 IPO8 IPO9 IQGAP1 IRGQ IRS2 ISG15 IST1 ITGA3 ITPA IVL JUP KANK1 KARS1 KATNAL2 KCNAB2 KCTD12 KHDRBS1 KHSRP KIF2A KIF3A KIF3B KIF5B KLC1 KLC2 KLC4 KLHL21 KLHL42 KPNA1 KPNA2 KPNA3 KPNA4 KPNB1 KPRP KRT6B KTN1 KYNU LAMP1 LAMP2 LAP3 LARP1 LARP4B LARP7 LARS1 LASP1 LCN2 LCP1 LDHA LDHB LGALS1 LGALS3 LGALS7 LIMK1 LIMS1 LMNA LMNB1 LMNB2 LMTK2 LONP1 LPL LPP LPXN LRBA LRPAP1 LRRFIP1 LSM3 LSM4 LSM6 LTA4H LTF LUC7L2 LYPLA2 LYPLAL1 LYZ MACF1 MAD1L1 MAGEB2 MAGED2 MAGOHB MAN2B1 MAN2C1 MANF MAP1B MAP1S MAP2K1 MAP2K2 MAP2K3 MAP2K4 MAP4 MAP4K4 MAPK1 MAPK14 MAPK9 MAPKAPK2 MAPKAPK3 MAPRE1 MARCKS MARK2 MARK3 MAT2A MAT2B MATK MATR3 MBNL1 MCM2 MCM3 MCM4 MCM5 MCM6 MCM7 MCMBP MDH1 MDH2 ME1 ME2 MEMO1 MESD METAP1 MICAL1 MIF MMP9 MMS19 MON2 MOV10 MPO MPP1 MSN MSRA MTA2 MTDH MTHFD1 MTHFD1L MTMR14 MTSS1 MVP MX1 MX2 MYADM MYDGF MYG1 MYH14 MYH9 MYL12A MYL6 MYL9 MYLK MYO18A MYO1C MYO1D MYO1E MYO1F MYO1G MYO5A MYO6 MYO9B MYOD1 MYOF NAA10 NAA15 NAA50 NACA NADSYN1 NAE1 NAGA NAMPT NANS NAP1L1 NAP1L4 NAPA NAPG NAPRT NARS1 NASP NAXD NCCRP1 NCDN NCK1 NCKAP1 NCKAP1L NCOA5 NDRG1 NDRG2 NDUFAB1 NEDD4 NEDD4L NEK7 NEK9 NES NEU1 NFKB1 NFKB2 NHERF1 NHLRC2 NIBAN1 NIBAN2 NIF3L1 NISCH NIT2 NLN NMD3 NME1 NME3 NME7 NMI NMT1 NOB1 NOLC1 NONO NOP58 NOTCH2 NPC2 NPEPPS NPM1 NQO1 NQO2 NR3C1 NRBP1 NSF NSUN2 NT5C3B NT5E NUCB1 NUCKS1 NUCLEOLIN NUDC NUDCD1 NUDCD2 NUDT21 NUDT5 NUFIP2 NUMA1 NUP155 OAS2 OAS3 OASL OAT OCRL OGA OGFR OGT OLA1 OPLAH OSBP OSTF1 OTUB1 OTULIN OXSR1 P3H1 P4HA1 P4HB PA2G4 PABPC1 PABPC4 PACSIN1 PACSIN2 PAFAH1B1 PAFAH1B2 PAFAH1B3 PAICS PAK2 PANK4 PAPSS1 PAPSS2 PARK7 PARP1 PARP10 PARVA PARVB PBDC1 PCBP1 PCBP2 PCK2 PCM1 PCMT1 PCNA PCYOX1 PCYT1A PDAP1 PDCD10 PDCD5 PDCD6 PDCD6IP PDE4DIP PDE6D PDHB PDIA3 PDIA4 PDIA6 PDLIM7 PDXDC1 PDXK PDXP PEA15 PEBP1 PELO PEPD PES1 PFAS PFDN1 PFDN5 PFKFB3 PFKFB4 PFKL PFKP PFN1 PGAM1 PGD PGK1 PGLS PGM2 PHGDH PHPT1 PI4K2A PI4KA PI4KB PICALM PIGR PIK3R1 PIK3R4 PIN1 PIP PITPNB PKM PKN1 PKP1 PLCG2 PLD3 PLEC PLEK PLEKHA2 PLEKHF1 PLEKHO2 PLIN2 PLIN3 PLPBP PLS3 PLTP PLXNA1 PLXNB2 PML PMM2 PMVK PNP POF1B POFUT1 POLD1 POLR1C POLR2B POLR2H PON1 POP1 PPA1 PPA2 PPAT PPCS PPFIBP1 PPIA PPIB PPID PPIH PPIL3 PPIL4 PPM1G PPME1 PPP1CA PPP1CB PPP1CC PPP1R18 PPP1R7 PPP1R9B PPP2R1A PPP2R1B PPP2R2A PPP2R5D PPP2R5E PPP3CA PPP3CB PPP4R1 PPP6C PPP6R1 PPP6R3 PPT1 PRDM2 PRDX1 PRDX2 PRDX4 PRDX5 PRDX6 PREP PRH1 PRKAA1 PRKACB PRKAG1 PRKAR1A PRKAR2A PRKCSH PRKDC PRMT1 PRMT5 PRPF19 PRPF3 PRPF8 PRPS1 PRPS2 PRPSAP1 PRPSAP2 PRR4 PRRC2C PSAP PSAT1 PSD4 PSMA1 PSMA2 PSMA3 PSMA4 PSMA5 PSMA6 PSMA7 PSMB1 PSMB10 PSMB2 PSMB3 PSMB4 PSMB5 PSMB6 PSMB7 PSMC1 PSMC2 PSMC3 PSMC4 PSMC5 PSMC6 PSMD1 PSMD10 PSMD11 PSMD12 PSMD13 PSMD14 PSMD2 PSMD3 PSMD4 PSMD5 PSMD6 PSMD7 PSMD8 PSMD9 PSME1 PSME2 PSME3 PSME4 PSPH PTBP1 PTER PTGES3 PTGFRN PTGR1 PTK2B PTMA PTPA PTPN11 PTPN12 PTPN23 PTPN6 PTPN9 PTPRE PUF60 PURA PUS1 PXN PYCR3 PYGB PYGL QDPR QKI RAB10 RAB12 RAB14 RAB18 RAB1A RAB1B RAB21 RAB22A RAB23 RAB27B RAB2A RAB31 RAB33B RAB34 RAB35 RAB38 RAB3GAP1 RAB3GAP2 RAB43 RAB5A RAB5B RAB5C RAB6A RAB7A RAB8A RAB8B RABEP1 RABEPK RABGAP1 RABGAP1L RABGGTA RABGGTB RABIF RABL6 RAC1 RAC2 RACK1 RAD23B RALA RALB RALY RAN RANBP1 RANBP2 RANBP9 RANGAP1 RAP1B RAP1GDS1 RAPSN RARS1 RASA1 RASA2 RASAL2 RBBP5 RBCK1 RBM14 RBPMS2 RCN1 RDX RECQL REEP5 REL RELA RFX3 RGN RHEB RHOA RHOC RHOG RIC8A RIGI RNASEH2C RNASET2 RNF123 RNF31 RNH1 RNPEP RO60 ROCK1 ROCK2 RPA1 RPL10A RPL11 RPL12 RPL13 RPL14 RPL15 RPL18 RPL18A RPL19 RPL21 RPL22 RPL22L1 RPL23 RPL23A RPL24 RPL27 RPL28 RPL29 RPL30 RPL31 RPL32 RPL34 RPL35 RPL35A RPL36 RPL37A RPL38 RPL4 RPL5 RPL6 RPL7 RPL7A RPL8 RPL9 RPLP1 RPLP2 RPRD1B RPS11 RPS12 RPS13 RPS14 RPS15 RPS15A RPS16 RPS17 RPS18 RPS19 RPS2 RPS20 RPS23 RPS24 RPS25 RPS27 RPS27L RPS28 RPS29 RPS3 RPS3A RPS4X RPS5 RPS6 RPS6KA1 RPS6KA3 RPS6KB1 RPS7 RPS8 RPS9 RPSA RRAS RRAS2 RRBP1 RRM1 RSU1 RTCA RTCB RTF1 RTN4 RTRAF RUFY1 RUVBL1 RUVBL2 S100A11 S100A4 S100A6 S100A7 S100A8 S100A9 SAE1 SAMD9 SAMHD1 SART3 SBDS SBF1 SBSN SCAMP3 SCFD1 SCLY SCPEP1 SDCBP SDHA SDS SEC13 SEC14L2 SEC16A SEC22B SEC23B SEC23IP SEC24C SEC31A SEPTIN7 SEPTIN9 SERBP1 SERPINB1 SERPINB12 SERPINB3 SERPINB4 SERPINB8 SERPINH1 SF1 SF3A1 SF3B1 SF3B3 SFN SFPQ SGTA SGTB SH3BGRL SH3BGRL3 SH3BP1 SH3GLB1 SH3GLB2 SH3PXD2B SHARPIN SHC1 SHFL SHMT2 SIPA1L3 SIRAL1 SLC12A4 SLC12A7 SLC25A3 SLC25A5 SLC2A1 SLK SMAP2 SMU1 SMURF1 SND1 SNRNP200 SNRNP70 SNRPD1 SNRPD2 SNRPD3 SNRPE SNTB1 SNTB2 SNU13 SNX1 SNX17 SNX18 SNX2 SNX3 SNX4 SNX5 SNX6 SNX9 SOD1 SOD2 SORD SPAG9 SPG21 SPP1 SPP2 SPRYD7 SPTAN1 SPTBN1 SQLE SQOR SQSTM1 SRGAP2 SRM SRP14 SRP19 SRP68 SRP72 SRPRA SRSF1 SRSF2 SRSF3 SRSF6 SRSF7 SSB SSRP1 STAM STAT1 STAT2 STAT3 STAT6 STIP1 STK10 STK24 STK26 STK38L STK4 STMN1 STOM STRAP STRIP1 STRN4 STX5 STX6 STX8 STXBP3 SUB1 SUCLG1 SUCLG2 SUGT1 SUMF1 SUMO2 SUPT16H SUPT4H1 SUPT5H SUPT6H SWAP70 SYNCRIP TACC1 TAGLN2 TALDO1 TARDBP TARS1 TAX1BP3 TBC1D13 TBC1D15 TBC1D23 TBC1D8B TBCA TBCB TBCD TBCE TBL2 TCEA1 TCOF1 TCP1 TECR TES TGM1 TGM2 TGM3 THEMIS2 THRAP3 THUMPD1 THUMPD3 TIA1 TIAL1 TIMM8A TIMP1 TIPE2 TIPRL TJP2 TKT TLN1 TMEM33 TMEM43 TMOD3 TMSB10 TMSB4X TNFAIP3 TNFAIP8 TNPO1 TNPO3 TNS2 TNS3 TOLLIP TOM1 TOP1 TP53RK TPD52L2 TPI1 TPM4 TPP1 TPP2 TPR TPT1 TRA2B TRAF1 TRAF6 TRAPPC1 TRAPPC13 TRAPPC2L TRAPPC3 TRAPPC4 TRAPPC8 TRIM21 TRIM25 TRIM28 TRIM33 TRIM72 TRIP12 TRIP13 TRIP6 TRMT1 TRMT5 TRMT6 TSC22D4 TSN TTC27 TTLL12 TTN TUBA1B TUBA4A TUBAL3 TUBB TUBB2A TUBB2B TUBB3 TUBB4B TUBB6 TUFM TWF1 TWF2 TXLNA TXN TXNDC17 TXNL1 TXNRD1 TYMP U2AF1 U2AF2 UAP1L1 UBA1 UBA2 UBA3 UBA5 UBA6 UBA7 UBAP2L UBE2M UBE2V2 UBE2Z UBE3A UBE3C UBQLN1 UBR4 UBXN1 UBXN7 UCHL3 UCHL5 UFC1 UFL1 UGDH UGGT1 UGP2 UMPS UNC45A UPF1 UPP1 USO1 USP10 USP11 USP14 USP15 USP19 USP25 USP32 USP4 USP47 USP5 USP7 USP8 USP9X VAC14 VAMP3 VAMP4 VAMP7 VAPA VARS1 VASP VAT1 VAV3 VBP1 VCL VCP VCPIP1 VIM VPS13C VPS26A VPS28 VPS29 VPS33B VPS35 VPS45 VPS4A VPS4B VPS50 VPS51 VPS52 VPS53 VTA1 VTI1A WARS1 WASHC4 WDFY1 WDFY4 WDR1 WDR13 WDR26 WDR55 WDR7 WDR77 WDR82 WNK1 XIRP1 XPNPEP1 XPO1 XPO4 XPO5 XPO7 XRCC5 XRCC6 XRN1 XRN2 YARS1 YBX1 YES1 YKT6 YTHDF3 YWHAB YWHAE YWHAG YWHAH YWHAQ YWHAZ ZC3H14 ZC3HAV1 ZDHHC13 ZFR ZG16B ZNF207 ZNF622 ZNFX1 ZYX
